Source: Rummagene, which extracts columns of genes from supplementary tables. Genes are given as human symbols even where the study used another organism, and not in the table's order.

Genes (5): DDX4, AR, SOX9, SMN1, AMH
Column: deq183.nxml--Antigen
Caption: Antibodies, dilutions and requirement for antigen retrieval are shown in Table **I**  Antibodies and conditions used for immunohistochemistry in xenograft study using human fetal testis tissue in nude miceAMHARMAGE-A4OCT 4SOX9SMA3β-HSDVASA

Paper: PMC2939754
